Paper: PMC5688700
Gene lists read by software from the paper's tables and supplementary files (Rummagene). Names were converted to human gene symbols, whatever the organism studied; row order is not kept.

Column: 12014_2017_Article_9172.nxml--Gene
Caption: Proteins with decreased expression in the vitreous of IMH compared with controls (Table **2**)  Thirty-nine proteins with decreased expression in the vitreous of idiopathic macular holes compared with controlsMMP3TGFBICCT6ARBM43VIMNRG1CRYABCRYAAMLKLALDH1A1HSPB1LCN1PGK1CIPCGXYLT2CA1LRRIQ3TAGLN2CRYBA1DCNTSPAN16TAS2R9SLITRK3CRYBB2POLR3BMPP1ENO1HSPA1AAPODFLNAMYOCUGGT2C1orf167VCLDNAH1ACTBL2TCTN1HBBKCNG1
Genes (39): ACTBL2 ALDH1A1 APOD C1orf167 CA1 CCT6A CIPC CRYAA CRYAB CRYBA1 CRYBB2 DCN DNAH1 ENO1 FLNA GXYLT2 HBB HSPA1A HSPB1 KCNG1 LCN1 LRRIQ3 MLKL MMP3 MPP1 MYOC NRG1 PGK1 POLR3B RBM43 SLITRK3 TAGLN2 TAS2R9 TCTN1 TGFBI TSPAN16 UGGT2 VCL VIM

Column: 12014_2017_9172_MOESM3_ESM.xlsx-Sheet1-Gene_name
Caption: In vitreous, the primary searching generated 6054 clusters and 6**3**  Additional file 3: Table 2. Differentially expressed proteins in the vitreous between idiopathic macular hole and controls
Genes (68): A2M ABI3BP ACTBL2 ALB ALDH1A1 APLP2 APOA1 APOA4 APOB APOD C3 C4A CA1 CCT6A CFB CFH CIPC CLSTN1 COL2A1 COL9A2 CP CRYAA CRYAB CRYBA1 CRYBB2 DCN DNAH1 ENO1 FGA FGG FLNA GSN GXYLT2 HBB HP HSPA1A HSPB1 ITIH1 ITIH2 ITIH4 KCNG1 LCN1 LRRIQ3 MELTF MLKL MMP3 MPP1 MT1A MYOC NRG1 NRXN2 PGK1 POLR3B RBM43 RBP3 SERPINF1 SLITRK3 SPON1 TAGLN2 TAS2R9 TCTN1 TF TSPAN16 UBAP2 UGGT2 VCAN VCL VIM
